Paper: PMC8223001 (part 6 of 6)
Source: Rummagene, which extracts columns of genes from supplementary tables. Genes are given as human symbols even where the study used another organism, and not in the table's order.

Column: Table_1.XLSX-DEGs_in_11_MacaqueBrain_regions-Unnamed_51
Genes (2065): A2M, ABAT, ABCC3, ABCG2, ABHD10, ABHD12B, ABHD3, ABLIM1, ABTB1, ABTB3, ACAA2, ACACB, ACADVL, ACHE, ACLY, ACMSD, ACP2, ACSBG1, ACSF2, ACSL1, ACSL4, ACSS1, ACSS2, ACTA2, ACTN2, ACVR1B, ACYP2, ADAM11, ADAMTS1, ADAMTS8, ADARB1, ADCK1, ADCY1, ADCYAP1, ADD2, ADD3, ADGRA1, ADGRB2, ADGRL4, ADHFE1, ADK, ADNP, ADORA2B, AFAP1, AFAP1L2, AFF2, AGBL4, AGO4, AGT, AGTPBP1, AHCYL1, AIFM3, AK5, ALCAM, ALDH1A1, ALDH1L1, ALDH4A1, ALDOC, ALG3, ALPK1, AMER1, AMMECR1L, AMOTL2, ANGPT1, ANK1, ANKIB1, ANKRA2, ANKRD13B, ANKRD33B, ANKRD34C, ANKRD35, ANKRD50, ANKRD55, ANKS1B, ANO1, ANO3, ANP32A, ANXA11, ANXA4, ANXA6, ANXA7, AOAH, AP3M1, AP3M2, APBB1IP, APLN, APOE, AQP5, ARAP2, ARC, ARFGAP3, ARHGAP12, ARHGAP15, ARHGAP18, ARHGAP19, ARHGAP26, ARHGAP28, ARHGAP44, ARHGEF17, ARHGEF2, ARHGEF3, ARID1A, ARID2, ARID5B, ARK2C, ARMCX6, ARPC2, ARRDC3, ART3, ASCL1, ASIC1, ASIC4, ASPA, ASPHD1, ASPN, ASXL1, ATG7, ATG9A, ATP10A, ATP11C, ATP1A1, ATP1B1, ATP2B1, ATP2B2, ATP6V0A1, ATP6V0E2, ATP6V1B2, ATP6V1C1, ATP6V1H, ATPAF1, ATRX, ATXN7L1, ATXN7L3, AUH, AUTS2, AZIN2, B3GLCT, B3GNT2, B3GNT5, B4GALT5, B4GAT1, BAALC, BACE2, BACH2, BAIAP2, BAMBI, BARX2, BAZ1B, BBOX1, BBX, BCAN, BCAR3, BCAS1, BCL11B, BCL2L2, BCL7A, BCL9, BCL9L, BCLAF3, BCORL1, BDH2, BDNF, BEAN1, BEND6, BHLHE22, BHLHE41, BICD1, BIN1, BMAL2, BMP7, BNIP5, BOC, BOK, BORCS7, BRD10, BRINP2, BRIX1, BTBD3, BTG3, BTN2A2, BUB1B, C16orf89, C17orf107, C1QC, C1QL1, C1QTNF1, C1QTNF7, C1R, C1orf115, C2CD4B, C2CD5, C3orf80, C8orf34, CA10, CA11, CA12, CABLES1, CABLES2, CABP7, CACNB2, CACNG3, CADPS, CALCA, CALCOCO1, CALHM3, CALN1, CAMK2A, CAMK2B, CAMK2D, CAMK2N1, CAMK2N2, CAMKK1, CAMSAP1, CAMSAP3, CAPNS2, CAPRIN1, CARD16, CARMIL1, CARNS1, CAV1, CAVIN1, CBFA2T3, CBLB, CBLN2, CBR1, CBX2, CBX6, CCDC28B, CCDC3, CCDC69, CCDC71L, CCDC80, CCDC83, CCDC88A, CCDC88C, CCK, CCKBR, CCN2, CCNG1, CCR10, CD164, CD300E, CD302, CD36, CD69, CD74, CD83, CD9, CD96, CDC42EP1, CDC42EP4, CDH11, CDH13, CDH18, CDH19, CDH2, CDH20, CDH22, CDH3, CDH9, CDHR3, CDK14, CDK19, CDK5R2, CDKAL1, CDKL2, CDKN1A, CDKN2C, CDKN3, CEBPB, CELF3, CEMIP, CEMP1, CENPF, CENPV, CEP135, CEP295NL, CERCAM, CFAP107, CFAP44, CFAP54, CFAP90, CFL2, CGGBP1, CGRRF1, CHAMP1, CHDH, CHI3L1, CHL1, CHMP2B, CHN1, CHP1, CHPT1, CHRDL1, CHRM1, CHRM2, CHRM3, CHRNA2, CHST10, CHST2, CHSY1, CIMAP1B, CKAP5, CLDN10, CLDN11, CLDN12, CLDN15, CLDN5, CLEC2L, CLEC5A, CLIC4, CLIC5, CLMP, CLSTN1, CLU, CLUH, CLXN, CMTM3, CMTR2, CNDP1, CNIH3, CNNM1, CNNM4, CNOT6, CNOT9, CNTD1, CNTN1, CNTN2, CNTNAP1, COBL, COL14A1, COL1A1, COL22A1, COL26A1, COL3A1, COL5A2, COL5A3, COL6A3, COL8A1, COL9A3, COMT, COQ8A, CORO1C, CORO2B, CORO6, COX11, COX4I2, COXFA4, CPB1, CPE, CPLX1, CPLX2, CPM, CPNE2, CPNE5, CPNE6, CPNE9, CPPED1, CPT1A, CPVL, CPXM2, CRACD, CRACDL, CRB2, CREB3L4, CREBL2, CREBRF, CREM, CRH, CRIM1, CRKL, CRTAC1, CRY1, CSDC2, CSF1, CSF1R, CSNK1A1, CSPG5, CSRP1, CSRP2, CST3, CTBS, CTIF, CTNND2, CTSC, CTSF, CTSL, CTTNBP2, CTTNBP2NL, CTXN3, CXCR4, CXXC4, CXXC5, CXorf38, CYFIP1, CYP1B1, CYP20A1, CYP27A1, CYP27C1, CYP3A4, CYP46A1, CYP4F11, CYSLTR2, CYSTM1, CYTH3, CYTH4, DAAM1, DAAM2, DAB2, DACT1, DBH, DBI, DBN1, DBX2, DCAF12L1, DCAF12L2, DCAF15, DCAF7, DCBLD2, DCDC2C, DCTN4, DCX, DDHD2, DDIT4L, DDN, DDX39A, DDX6, DECR1, DEGS2, DENND5A, DERL1, DES, DGKB, DGKD, DGKG, DGKZ, DHRS3, DHX35, DHX57, DHX58, DHX9, DIAPH1, DIO2, DIP2C, DIPK1A, DISP3, DKK1, DKK3, DLEU7, DLG3, DLX2, DMRTA2, DNAJB13, DNAJB4, DNAJC5G, DNAJC6, DNER, DNM1, DNTTIP2, DOC2A, DOCK5, DOK4, DPY19L3, DPYD, DPYS, DPYSL2, DPYSL3, DPYSL5, DRAXIN, DRC1, DRC11L, DRD1, DSE, DSG3, DTD2, DTNA, DTX4, DUOX1, DUSP16, DUSP3, DUSP6, DYM, DYNC1I2, DYNC2LI1, E2F5, E2F7, EBF3, ECE2, EDARADD, EDN3, EDNRB, EED, EEIG2, EFEMP1, EFHD2, EFNB2, EFS, EGFR, EGLN3, EGR1, EGR2, EGR3, EGR4, EHBP1, EHD1, EHD3, EIF2B1, EIF4G2, EIF5, EIF5A2, ELAVL3, ELF1, ELF2, ELFN2, ELMOD1, ELOA, ELOVL6, EMC9, EMCN, EMILIN2, EMP2, ENC1, ENDOD1, ENPP2, ENPP5, ENPP6, EPAS1, EPB41, EPB41L1, EPC1, EPDR1, EPHA3, EPHA7, EPHB1, EPHB2, EPHX2, EPHX4, ERG, ERLEC1, ERMN, ERRFI1, ESYT2, ETFDH, ETFRF1, ETNPPL, ETS2, ETV1, ETV4, ETV5, ETV6, EVA1A, EXO1, EXOC4, EZH2, EZR, F11R, FA2H, FAAP100, FADS3, FAIM2, FAM107A, FAM107B, FAM117B, FAM124A, FAM131A, FAM133A, FAM163B, FAM167A, FAM171A1, FAM217B, FAM222A, FAM222B, FAM3B, FAM43A, FAM53B, FANCE, FAR2, FAT1, FAT4, FAXDC2, FBLIM1, FBLN1, FBLN5, FBLN7, FBXL16, FBXL17, FBXL7, FBXO10, FBXO17, FBXO30, FBXO34, FBXO41, FBXO42, FBXO8, FCHO1, FCHSD1, FCHSD2, FCN2, FCRL3, FES, FEZF2, FGD3, FGF1, FGF12, FGF14, FGF18, FGF9, FGFR1, FGFR3, FHDC1, FHIT, FHL2, FIBIN, FIGNL1, FLRT2, FLVCR2, FMNL1, FNBP1L, FNIP2, FOXG1, FOXN3, FOXO4, FOXP4, FREM3, FRMD3, FRMD4B, FRMD5, FRMPD1, FST, FUT1, FYCO1, FZD1, FZR1, GABPB1, GABRA2, GABRA4, GABRA5, GABRB3, GABRD, GABRG1, GAD2, GADD45A, GALNT15, GALNT9, GALNTL6, GAREM1, GAS1, GAS2L3, GATB, GATM, GCHFR, GCLC, GCLM, GCNT4, GDF10, GEMIN5, GFAP, GFRA1, GFY, GGH, GIMAP4, GIMAP6, GIMAP8, GJA9, GJB1, GJB6, GJC2, GLB1L2, GLCE, GLDC, GLI2, GLRB, GLUL, GMIP, GMPR, GNA14, GNAI1, GNG11, GNG2, GNG4, GNG7, GNPAT, GOT1, GPAM, GPAT3, GPC2, GPD1, GPD1L, GPNMB, GPR12, GPR137B, GPR146, GPR153, GPR156, GPR158, GPR161, GPR162, GPR173, GPR176, GPR3, GPR34, GPR37L1, GPR61, GPR68, GPR85, GPR88, GPRC5B, GPRIN1, GPSM1, GPSM2, GPT2, GRAMD1A, GRAMD1C, GRAMD2B, GRHL2, GRIA1, GRIA3, GRIA4, GRIK1, GRIK3, GRIN2A, GRIN2C, GRIN3A, GRIP1, GRM3, GRM7, GRM8, GRSF1, GRXCR1, GSE1, GSN, GSPT2, GSX2, GTF3C4, GUCA1C, GUCY1A1, GUCY1B1, H2AC6, H2BC5, HACD1, HAPLN1, HAS2, HBB, HBP1, HCLS1, HCN1, HCN4, HDAC2, HEPACAM, HEPHL1, HES2, HES7, HEXB, HEXIM1, HEY1, HEY2, HFE, HHAT, HHATL, HHIP, HIF1A, HLF, HMGCL, HMGCR, HMGXB3, HNRNPUL1, HOMER2, HOPX, HPCAL1, HPCAL4, HPGDS, HPRT1, HR, HRH3, HS3ST2, HS3ST4, HSD17B6, HSDL1, HSDL2, HSF2BP, HSPA2, HSPB6, HTR2A, HTR7, HTRA1, IBSP, ICAM5, ID3, ID4, IDH1, IFFO1, IFFO2, IFI35, IFIT1, IFIT5, IFITM10, IFT46, IGDCC3, IGFBP5, IGFBP7, IGFBPL1, IGIP, IGSF1, IGSF11, IGSF3, IGSF9, IL12RB2, IL13RA1, IL1RAP, IL22, IL34, IL4R, ILF3, ILRUN, INF2, INKA2, INPP5A, INPP5F, INSM1, INSYN2A, INTS7, IPO13, IQCJ, IQSEC1, IQSEC2, IRF2, IRF2BPL, IRF5, ISG20L2, ISL1, ISLR, ISLR2, ISOC2, ITGB5, ITM2A, ITM2B, ITPKA, ITPR1, ITPRIPL1, IVNS1ABP, JADE1, JADE2, JADE3, JAK1, JAM2, JAM3, JAZF1, JDP2, JMY, JPT1, JUP, KANK2, KANSL2, KAT2A, KAT6A, KAT6B, KATNA1, KBTBD6, KCNAB2, KCND2, KCNF1, KCNH1, KCNIP2, KCNIP3, KCNIP4, KCNJ10, KCNJ2, KCNJ3, KCNJ4, KCNJ5, KCNJ9, KCNK1, KCNK10, KCNK12, KCNK2, KCNMB2, KCNQ4, KCNS1, KCNS2, KCTD1, KCTD12, KCTD14, KCTD16, KCTD7, KDM1A, KDM2B, KDM3B, KDM4A, KDM4B, KDM5B, KDM6B, KIAA0408, KIAA1755, KIDINS220, KIF26A, KIF2A, KIF3B, KIF3C, KIF5A, KLF11, KLF15, KLF3, KLF6, KLF7, KLF9, KLHDC3, KLHDC8B, KLHL1, KLHL13, KLHL20, KLHL23, KLHL32, KLHL7, KLHL9, KLK6, KLK7, KLKB1, KLRC4-KLRK1, KMT2E, KMT5B, KPNB1, KRI1, KRT1, KRT222, KRT5, LALBA, LAMA1, LAMP3, LAMP5, LANCL2, LBR, LDHD, LDLR, LDLRAD2, LDLRAP1, LEPR, LGI2, LGI3, LGI4, LGR6, LHFPL2, LHFPL4, LHFPL6, LHPP, LHX5, LIAS, LIF, LIN7A, LITAF, LIX1L, LMBR1L, LMNB1, LMO3, LMO4, LMO7, LPAR2, LPIN2, LRAT, LRCH1, LRFN4, LRIG1, LRP11, LRP12, LRRC1, LRRC3, LRRC32, LRRC40, LRRC4C, LRRC53, LRRC55, LRRC8C, LRRK2, LRRN3, LRRTM3, LSAMP, LTC4S, LUZP2, LY86, LYN, LYPD6, LYSMD2, LZIC, MAEL, MAF, MAFB, MAG, MAGEE2, MAL, MAL2, MALRD1, MALSU1, MAML3, MAN1C1, MAOA, MAOB, MAP1B, MAP2K6, MAP3K5, MAP4K4, MAP6, MAP6D1, MAPK13, MAPK9, MAPKAP1, MAPKBP1, MARCKSL1, MASP1, MAST3, MATK, MATN2, MBNL2, MBOAT1, MBP, MCC, MCFD2, MCHR1, MCMBP, MCOLN3, MCU, MCUB, MDFIC, MDH1, ME1, ME2, MED17, MED29, MED8, MEIS2, MEOX1, MEPE, MERTK, MET, METRN, MEX3A, MEX3C, MFAP2, MFAP3L, MFGE8, MFHAS1, MGAT4A, MGAT4C, MGLL, MGST2, MICAL2, MICALL1, MIEF1, MIER2, MLC1, MLF1, MLLT3, MLXIPL, MMP24, MMP25, MMP3, MNDA, MOBP, MOCS1, MORC2, MOXD1, MPP1, MPP2, MPPED2, MREG, MRTFA, MS4A5, MS4A6A, MS4A7, MSANTD1, MSRB3, MSX1, MT2A, MT3, MTA2, MTDH, MTFP1, MTMR3, MTMR4, MTMR6, MTO1, MTSS1, MTURN, MYBPC1, MYC, MYCL, MYCN, MYD88, MYL9, MYLIP, MYLK, MYO16, MYRF, MYRIP, N4BP2L1, N4BP2L2, N4BP3, NAA40, NAA60, NAALADL2, NACC2, NAGA, NANP, NAPB, NASP, NAV2, NCALD, NCAM1, NCAM2, NCAN, NCDN, NCEH1, NCF2, NCKAP1L, NCOA1, NCOA2, NCOA5, NCOA6, NDN, NDRG2, NDRG4, NEBL, NECAB1, NECTIN1, NECTIN3, NEDD9, NEFL, NELL1, NENF, NEO1, NETO1, NEUROG2, NFE2L2, NFE2L3, NFIB, NFIC, NGFR, NHERF1, NHLH2, NHSL1, NIBAN2, NINJ1, NIPAL3, NIPAL4, NKAIN1, NKAIN4, NKIRAS2, NKX3-1, NLK, NMB, NMI, NMT1, NMT2, NNT, NOL3, NOL4L, NOX1, NPAS4, NPTX1, NPTX2, NPTXR, NPY5R, NQO1, NR2E1, NR3C2, NR4A1, NR4A2, NRAS, NRDC, NREP, NRG1, NRGN, NRN1, NRP2, NRSN1, NRXN1, NSD2, NT5DC2, NT5DC3, NT5E, NTNG2, NUAK1, NUDT18, NUDT2, NUP153, NUP58, NUP88, NUP93, NXPH1, NYNRIN, OAF, OGN, OLFM1, OLFM3, OLFM4, OLIG1, OLIG2, OLR1, OMG, OPALIN, OPRK1, OR4K1, OR51C1, OSGIN1, OSGIN2, OTX1, OVOL2, OXSR1, P2RY1, PABIR2, PABPC1, PABPC5, PACSIN1, PACSIN2, PACSIN3, PADI2, PAK2, PAK5, PAK6, PALM3, PALMD, PAM, PAMR1, PANX1, PAQR5, PAQR6, PARM1, PARP12, PARP6, PARP8, PARP9, PATZ1, PBRM1, PC, PCCB, PCDH10, PCDH11X, PCDH17, PCDH18, PCDH20, PCDHA2, PCDHB12, PCDHGA8, PCDHGC4, PCED1A, PCID2, PCOLCE2, PCP4L1, PCSK1, PCSK2, PCSK6, PCYT1B, PDCD4, PDE1B, PDE1C, PDE2A, PDE7B, PDGFC, PDHB, PDIK1L, PDK2, PDK3, PDK4, PDP1, PDZRN3, PDZRN4, PELI1, PEX11A, PEX2, PEX3, PEX5, PGAP4, PGCKA1, PGM5, PHACTR4, PHETA1, PHF2, PHF20, PHF24, PHF6, PHGDH, PHGR1, PHYHIP, PHYHIPL, PICALM, PID1, PIGP, PIGT, PIH1D1, PIK3CB, PIK3R1, PIP4K2A, PIP4K2C, PIP5K1B, PIR, PITPNA, PITPNM3, PITX3, PJA2, PKIA, PKIB, PKN1, PLA2G15, PLA2G5, PLAAT3, PLAC8, PLAT, PLCB1, PLCB2, PLCB4, PLCD3, PLCXD2, PLD5, PLEKHA2, PLEKHB1, PLEKHD1, PLEKHG2, PLEKHG7, PLEKHH2, PLEKHM2, PLLP, PLP1, PLPP3, PLPPR2, PLPPR3, PLPPR4, PLS3, PLXDC1, PMP22, PNCK, PNMA2, PNMA8B, PNPLA3, POGK, POLR1E, PON2, POPDC3, POSTN, POU2AF2, PPA2, PPARD, PPEF1, PPFIBP1, PPIP5K1, PPP1R14C, PPP1R17, PPP1R1B, PPP1R1C, PPP1R3C, PPP1R3E, PPP1R3F, PPP1R7, PPP2R2C, PPT1, PRAG1, PRC1, PRDM8, PRELP, PREX1, PRICKLE1, PRKAB1, PRKAR2B, PRMT8, PRNP, PROM1, PROX1, PRR11, PRR18, PRR5L, PRSS12, PRSS23, PRUNE1, PSAP, PSD2, PSMA8, PSRC1, PSTPIP1, PTBP1, PTBP2, PTGDS, PTGS1, PTH2, PTHLH, PTK2B, PTN, PTPN1, PTPN13, PTPN3, PTPRN, PTPRO, PTPRT, PTPRZ1, PTX3, PUM1, PWWP3B, PXYLP1, PYCR1, PYGM, PZP, R3HDM1, RAB10, RAB11FIP5, RAB17, RAB26, RAB3B, RAB40C, RAB6B, RAB9A, RAB9B, RABGAP1L, RAG1, RALGPS1, RAMP1, RAMP3, RAP1GAP, RARA, RARRES2, RASD2, RASGEF1A, RASGEF1B, RASGRF2, RASGRP1, RASGRP2, RASGRP3, RASL10B, RASL11A, RASSF2, RASSF4, RASSF5, RASSF8, RB1CC1, RBFOX1, RBM12, RBM20, RBMX, RBP4, RC3H2, RCAN1, RCAN2, RCE1, RCN2, REEP1, RELB, REPS2, RER1, REST, RFFL, RFLNB, RFTN1, RFX4, RFX7, RGCC, RGL1, RGMA, RGR, RGS10, RGS14, RGS20, RGS3, RGS4, RGS5, RHBDD2, RHBDL1, RHBDL3, RHOBTB3, RHOC, RHOQ, RIMS1, RIMS3, RIMS4, RIN1, RIN2, RIT1, RMI1, RNASE6, RNF112, RNF152, RNF157, RNF170, RNF38, RNF41, RNF6, RNF8, ROBO1, ROBO2, ROCK2, ROGDI, RPE65, RPH3A, RPRD1A, RPRD2, RPS6KA2, RPS6KA4, RRAGD, RRP36, RSPO3, RSPRY1, RTBDN, RTF1, RTKN, RTN4RL1, RUFY3, RUNDC3B, RUNX1T1, RUNX2, RUSC1, RXRG, S100A1, S100A16, S100A4, S100B, S1PR1, S1PR5, SALL2, SAMD10, SAMD14, SAP130, SAP30L, SARM1, SASH1, SASH3, SAT1, SBF2, SBK1, SCAPER, SCG2, SCG3, SCGN, SCMH1, SCML2, SCN1B, SCN2B, SCN3A, SCN9A, SCRG1, SCRT2, SCUBE1, SDC1, SDC2, SDC3, SDC4, SDK1, SDR42E1, SDS, SDSL, SEC23A, SEC31A, SEC61A1, SELENOM, SELENOP, SELPLG, SEMA3F, SEMA4B, SEMA4C, SEMA4F, SEMA4G, SEMA5A, SERINC2, SERPINA12, SERPINA9, SERPINE2, SERPINI1, SERTM1, SESN2, SET, SETBP1, SETD4, SEZ6, SF3B3, SFRP2, SFT2D1, SFTPC, SFXN5, SGCG, SGO1, SH2B2, SH2D4B, SH2D5, SH3BGRL2, SH3BP2, SH3BP4, SH3D19, SH3GLB1, SH3RF3, SHFL, SHISA8, SHISAL2B, SHOC2, SHTN1, SIAH3, SIDT1, SIK2, SIN3A, SIRAL2, SIRT1, SLA, SLAIN2, SLC12A5, SLC16A10, SLC17A5, SLC17A6, SLC18A3, SLC1A2, SLC1A3, SLC1A6, SLC20A2, SLC22A1, SLC24A2, SLC24A3, SLC25A18, SLC25A22, SLC25A23, SLC25A3, SLC25A37, SLC25A4, SLC25A44, SLC25A48, SLC27A2, SLC2A13, SLC2A3, SLC2A5, SLC30A1, SLC30A3, SLC30A4, SLC35D2, SLC35F2, SLC35F3, SLC36A4, SLC38A3, SLC39A10, SLC39A12, SLC44A5, SLC46A3, SLC47A1, SLC48A1, SLC4A4, SLC5A2, SLC5A6, SLC60A1, SLC6A1, SLC6A11, SLC6A17, SLC7A11, SLC7A2, SLC9A5, SLCO1A2, SLCO1C1, SLCO5A1, SLITRK5, SLMAP, SMAD1, SMAD2, SMAD3, SMAP2, SMARCA1, SMARCAD1, SMARCC1, SMARCD1, SMARCE1, SMC3, SMIM3, SMIM43, SMIM45, SMIM5, SMOC1, SMPD1, SMPD3, SMTNL2, SMURF2, SNAI2, SNAP25, SNAP91, SNCAIP, SNCB, SNCG, SNTG2, SNX1, SNX10, SNX25, SNX6, SNX7, SOCS2, SOCS5, SOD2, SORBS2, SORCS3, SORT1, SOWAHA, SOX10, SOX11, SOX12, SOX4, SOX8, SP4, SP8, SPARC, SPARCL1, SPAST, SPATA6, SPATS2L, SPG21, SPHK1, SPIN1, SPIN4, SPINK2, SPON1, SPTSSB, SPX, SRC, SREBF2, SRGAP1, SRGN, SRPRA, SSPN, SST, SSTR1, SSTR3, ST18, ST6GAL1, ST6GAL2, ST6GALNAC6, ST7, ST8SIA2, ST8SIA3, ST8SIA5, STAMBPL1, STAT5A, STAT6, STC1, STIM1, STK17B, STOX2, STRADB, STT3B, STX1A, STX7, STXBP6, SULF1, SULT1E1, SULT4A1, SUMF1, SUSD4, SUSD5, SUSD6, SV2B, SVEP1, SWI5, SYCE2, SYN1, SYN2, SYNDIG1, SYNE2, SYNGR3, SYNM, SYNPO, SYP, SYT1, SYT12, SYT17, SYT2, SYT4, SYT6, SYTL2, TAB3, TAF7L, TAFA1, TAFA2, TAFA5, TAL2, TAMALIN, TASP1, TBC1D12, TBC1D14, TBC1D16, TBC1D8, TBR1, TCF4, TCF7L2, TCIM, TCP1, TDRP, TECPR1, TEF, TEKT1, TENM1, TENM4, TENT2, TENT5A, TESC, TESPA1, TEX261, TFAP4, TFEB, TG, TGFB3, TGFBI, TGFBR1, TGFBR2, TGOLN2, TGS1, TH, THAP2, THBS1, THBS2, THNSL1, THRB, THY1, TIAM1, TIAM2, TIGD7, TIMP3, TIMP4, TINAGL1, TJP2, TLCD4, TMBIM1, TMCC2, TMCC3, TMED4, TMEFF2, TMEM100, TMEM102, TMEM117, TMEM125, TMEM131L, TMEM132B, TMEM132C, TMEM132D, TMEM144, TMEM145, TMEM151A, TMEM165, TMEM167B, TMEM176A, TMEM184B, TMEM196, TMEM200A, TMEM205, TMEM234, TMEM35A, TMEM38A, TMEM51, TMEM52B, TMEM71, TMEM74, TMEM8B, TMOD1, TMPRSS5, TMSB15A, TMT1A, TMT1B, TNC, TNFAIP1, TNFAIP2, TNFAIP6, TNFRSF11A, TNFRSF19, TNFRSF1A, TNFRSF1B, TNFSF10, TNKS2, TNPO1, TOLLIP, TOP1, TOP2B, TOX2, TP73, TPD52L1, TPGS2, TPI1, TPM2, TPSD1, TRAF3IP2, TRAF4, TRAFD1, TRAPPC13, TRDMT1, TREM2, TREX1, TRH, TRHDE, TRIM13, TRIM2, TRIM21, TRIM35, TRIM37, TRIM46, TRIM62, TRIM67, TRIM9, TRIO, TRPC4, TRPC6, TSC22D2, TSHZ3, TSPAN15, TSPAN18, TSPAN2, TSPAN31, TSPAN33, TSPAN4, TSTD2, TTC28, TTC7B, TTC9, TUBA1C, TUBA4A, TUBA8, TUBB2B, TUNAR, TUSC1, TWIST1, TXNRD2, TXNRD3, TYROBP, UACA, UBAP2, UBAP2L, UBE2G2, UBQLN4, UBXN4, UGDH, UGT8, UIMC1, ULK2, UNC5A, UQCR11, UQCRB, URI1, UROS, USB1, USP10, USP14, USP2, USP22, USP25, USP39, USP44, UST, VAMP1, VAMP3, VAMP4, VAPB, VASH1, VASH2, VCAM1, VCAN, VCF2, VGLL2, VIP, VLDLR, VRK1, VSNL1, VSTM2A, VSTM5, VWC2L, VWDE, VXN, WAC, WASF3, WASL, WDCP, WDR18, WDR44, WDR47, WDR48, WDR76, WDTC1, WFDC8, WIF1, WIPF1, WIZ, WNK3, WNT10A, WNT10B, WNT4, WNT7B, WNT9A, WSCD1, WWP1, XK, XKR7, XPO5, XPR1, XRN2, XXYLT1, XYLT2, YAP1, YBX2, YBX3, YJEFN3, YPEL2, YPEL4, ZBTB14, ZBTB17, ZBTB18, ZBTB39, ZBTB4, ZBTB7A, ZBTB7B, ZBTB7C, ZC2HC1A, ZC4H2, ZCCHC14, ZCCHC24, ZDHHC1, ZDHHC14, ZDHHC17, ZDHHC18, ZDHHC2, ZDHHC22, ZDHHC23, ZDHHC4, ZER1, ZFP1, ZFP36L1, ZFP36L2, ZFP69, ZFP69B, ZFTA, ZFYVE28, ZIC1, ZMIZ1, ZMYM4, ZNF112, ZNF124, ZNF143, ZNF17, ZNF217, ZNF235, ZNF250, ZNF275, ZNF292, ZNF3, ZNF300, ZNF317, ZNF319, ZNF333, ZNF345, ZNF346, ZNF365, ZNF384, ZNF385A, ZNF385B, ZNF398, ZNF423, ZNF436, ZNF518B, ZNF524, ZNF528, ZNF536, ZNF582, ZNF606, ZNF609, ZNF618, ZNF627, ZNF646, ZNF660, ZNF682, ZNF691, ZNF704, ZNF711, ZNF766, ZNF84, ZNF853, ZNRF1, ZSCAN2
